Paper: PMC6609876
Source: Rummagene, which extracts columns of genes from supplementary tables. Genes are given as human symbols even where the study used another organism, and not in the table's order.

Column: peerj-07-7135-s001.xlsx-Differential_expressed_mRNA-gene_symbol
Caption: GSE92681 are shown in Fig. 2. The detailed differential expression profiles are summarized in **File S1**  The detailed differential expression profiles  Click here for additional data file
Genes (748): ABCA1, ABCC3, ABCC9, ABI3, ACADL, ACKR1, ACP5, ACSL1, ACSL5, ACTA2, ADA2, ADAM12, ADAMDEC1, ADAMTS1, ADCY4, ADGRE1, ADGRE2, ADGRE3, ADGRF5, ADGRG3, ADGRL4, ADM, ADRB2, AHSP, AIG1, AIM2, AKR1C1, ALAS2, ALOX5, ALOX5AP, ANGPT2, ANKRD30B, ANO5, ANOS1, ANPEP, AOAH, APBB1IP, APLNR, APOBR, APOC1, APOE, APOL1, AQP1, AQP9, AREG, ARHGAP25, ARHGAP30, ARHGAP9, ARHGDIB, ARHGEF15, ARMH4, ARRB2, ASIC3, ASIP, ATF3, ATP1A2, ATP1B1, ATP1B2, ATP2A3, ATP6V0D2, B4GALT6, BARX1, BAZ1A, BCL2A1, BEND6, BIN2, BIRC3, BMAL2, BMP5, BTBD8, BTG2, BTK, BTLA, C14orf39, C1orf162, C2, C2CD4B, C3, C3AR1, C4A, C5AR1, C5orf63, CABCOCO1, CACNB4, CADM3, CALB1, CALCRL, CARD16, CASP10, CASQ2, CATSPERT, CCDC178, CCDC69, CCL18, CCL2, CCL21, CCL22, CCL23, CCL4, CCL5, CCN1, CCR1, CCR4, CCR7, CCRL2, CD109, CD14, CD180, CD1C, CD2, CD226, CD247, CD300A, CD300H, CD37, CD3D, CD3E, CD3G, CD44, CD48, CD53, CD68, CD72, CD79A, CD80, CD84, CD86, CD93, CDA, CDH12, CDH19, CDH5, CDKL4, CEACAM1, CEACAM3, CFB, CFI, CH25H, CHI3L1, CHRDL1, CHRDL2, CHRM2, CHST15, CIART, CIITA, CLC, CLDN5, CLEC14A, CLEC2B, CLEC4A, CLEC4C, CLEC4D, CLEC4E, CLEC7A, CLGN, CLIC2, CLXN, CMKLR1, CMTM2, CMTM8, CNMD, CNN1, CNTFR, CNTN1, CNTN3, CNTN4, COL10A1, COL12A1, COL15A1, COL21A1, COL25A1, COL4A1, CORO1A, CPA3, CRISPLD1, CRYBB2, CRYBG1, CSF2RA, CSF2RB, CSF3, CSF3R, CSRNP1, CST7, CSTA, CTLA4, CTSD, CTSH, CTSS, CUBN, CXCL1, CXCL10, CXCL11, CXCL13, CXCL2, CXCL3, CXCL5, CXCL8, CXCL9, CXCR1, CXCR2, CXCR3, CXCR4, CYBB, CYP2S1, CYP4A11, DAPP1, DBP, DEF6, DENND1C, DEPP1, DERL3, DKK2, DND1, DOC2B, DOCK2, DOCK8, DPEP2, DPP4, DPP6, DPT, DUSP1, DUSP2, DUSP5, DYSF, ECM2, ECSCR, EDIL3, EDN1, EDNRA, EFHD2, EFNA5, EFNB2, EGR1, ELMO1, EOMES, EPHX3, ERBB4, EVI2B, EYA1, F11R, FABP4, FAP, FBLN5, FCAR, FCER1G, FCGR1A, FCGR2A, FCMR, FCN1, FERMT3, FFAR2, FGFR2, FGL2, FGR, FHL5, FIBIN, FIGNL1, FMNL1, FMO3, FOS, FOSB, FPR1, FPR2, FPR3, FREM1, FRRS1L, FYB1, G0S2, GADD45B, GALNT6, GAP43, GAPT, GBP5, GCH1, GFRA1, GHR, GIMAP4, GIMAP7, GIMAP8, GJA4, GJA5, GJC3, GLIPR1L2, GLRX, GMIP, GNLY, GPCPD1, GPR146, GPR171, GPR174, GPR183, GPR37, GPR65, GPR84, GREB1L, GREM1, GRIA1, GRPR, GSC, GSTA1, GZMA, GZMB, GZMK, H3C11, H3C2, H4C4, HAMP, HAPLN1, HAPLN3, HAS2, HBD, HBM, HBQ1, HCAR2, HCK, HCLS1, HCST, HEMGN, HLA-A, HLA-B, HLA-DMA, HLA-DMB, HLA-DOA, HLA-DQA1, HLA-DQB1, HLA-DQB2, HLA-DRA, HLA-DRB3, HLA-DRB4, HLF, HMOX1, HOXB2, IBSP, ICAM1, ICAM2, ICOS, IDO1, IER3, IFI30, IGFBP4, IGFLR1, IGH, IGK, IGLL5, IGSF6, IKZF1, IKZF3, IL16, IL18RAP, IL1B, IL1R2, IL2RG, IL32, IL33, IL3RA, IL6, IL6R, IL7R, INHBA, INPP5D, IRF4, IRF8, ITGA11, ITGAL, ITGAM, ITGAX, ITGB2, ITLN1, ITPR3, JAML, JCHAIN, JUNB, KCNA3, KCNE2, KCNH5, KCNJ15, KCNN3, KCTD16, KIAA1958, KIF5C, KIT, KLF2, KLHL6, KLRF1, KRABD1, KYNU, LAIR1, LAIR2, LAPTM5, LAT, LCP1, LCP2, LCTL, LGALS2, LGALS9, LGR4, LIF, LILRA5, LILRB1, LILRB2, LILRB4, LIPG, LIPN, LIX1, LMNB1, LOC730098, LOXL1, LPXN, LRG1, LRRC15, LRRC17, LRRC25, LRRC32, LRRN3, LRRTM2, LRRTM3, LSP1, LST1, LTB, LY86, LY96, LYLDT1, LYN, LYZ, MAP2K6, MAP3K8, MAP4K1, MAP7D2, MCAM, MCEMP1, MCOLN2, MCOLN3, MCTP1, MCUB, MECOM, MEDAG, MEFV, MEST, METRNL, METTL24, MFHAS1, MICAL1, MLKL, MMP20, MMP9, MMRN1, MNDA, MOXD1, MPDZ, MPEG1, MPPED2, MPZ, MPZL2, MS4A1, MS4A7, MT1G, MT1H, MUCL1, MUSK, MXD1, MYL3, MYO1F, MYO1G, MZB1, NABP1, NAMPT, NAP1L2, NBEAL2, NCF2, NCF4, NCKAP1L, NEMP1, NFAM1, NFE2, NFIL3, NIBAN1, NIPSNAP3B, NKG7, NLRC5, NLRP1, NNMT, NPL, NPY1R, NR1D2, NR4A1, NR4A2, NR4A3, NRGN, NRIP3, NRXN1, NUAK2, NUDT11, NUSAP1, OASL, OGN, OLFM2, OLFML1, OLR1, OSBPL3, OSCAR, OSM, OSMR, OSR2, P2RX1, P2RY10, P2RY8, PALMD, PAPPA, PARM1, PARP15, PCDH17, PCDHB5, PCSK2, PCSK7, PDZRN4, PECAM1, PEG10, PER1, PER3, PEX11A, PF4, PF4V1, PGR, PI3, PIK3AP1, PIK3C2B, PIK3CD, PIK3CG, PIK3R5, PILRA, PIM1, PIM2, PKN3, PLA2G7, PLAAT5, PLAC8, PLAU, PLAUR, PLCB2, PLCG2, PLEK, PLK3, PLPP2, PLPP4, PLPPR5, PLVAP, PLXNC1, PNP, POU2F2, PPBP, PPEF1, PPP1R14A, PRKAA2, PROX1, PRTG, PTAFR, PTGER4, PTGS1, PTGS2, PTPN22, PTPN6, PTPRB, PTPRC, PTPRCAP, PTPRE, PXDN, PXDNL, PYHIN1, RAC2, RASAL3, RASD1, RASGRP3, RASSF6, RASSF9, RBM48, RGN, RGS1, RGS9, RHPN2, RIPK3, RNASE2, RNASE6, ROBO2, ROR1, RSPO2, S100A12, S100A8, S100A9, S100P, S1PR4, SAA1, SASH3, SAXO2, SCARA5, SDS, SECTM1, SEL1L3, SELE, SELL, SELP, SELPLG, SEMA3D, SEMA4D, SEMA6B, SERPINA1, SERPINA3, SFRP4, SGIP1, SH3BGRL2, SH3BP2, SH3GL2, SHANK3, SIGLEC10, SIGLEC14, SIGLEC7, SIRPA, SIRPB1, SLA, SLAMF6, SLAMF7, SLAMF8, SLC10A4, SLC11A1, SLC14A1, SLC16A10, SLC16A6, SLC16A7, SLC25A37, SLC2A3, SLC37A2, SLC38A11, SLC38A4, SLC6A1, SLC7A10, SLC7A5, SLPI, SMKR1, SNX10, SNX20, SOCS3, SOD2, SORL1, SOX18, SP140, SPATC1, SPI1, SPON1, SPP1, SQOR, SRGN, SRPX2, ST6GAL1, ST6GALNAC5, ST8SIA4, ST8SIA6, STAB1, STAP1, STAT4, STEAP4, STK10, STK33, STMND1, STRIP2, STX11, STXBP2, SULF2, SULT1B1, SULT1C4, SYT1, SYT2, SYTL3, TACC3, TACR1, TAGAP, TAGLN, TARP, TASL, TBC1D2, TC2N, TEAD4, TEK, TENT5C, TES, TET1, TFPI2, TGM2, THEMIS2, THRA, TIMP4, TJP1, TLR2, TLR8, TM4SF1, TMC8, TMEM154, TMEM273, TNFAIP2, TNFAIP3, TNFAIP6, TNFRSF21, TNFSF10, TNFSF13B, TNFSF8, TNKS, TNR, TOP2A, TOX3, TP63, TRAF3IP3, TRDN, TREM1, TREM2, TRHDE, TRIB1, TRIM74, TXLNB, UBD, UCP2, UNC5C, USH1C, USP51, VAMP8, VAV1, VGLL2, VLDLR, VNN1, VNN2, VPREB3, VSIR, VWC2, VWF, WARS1, WAS, WDFY4, WDR72, WIPF3, XCR1, YME1L1, ZBED8, ZBP1, ZFP36, ZNF385A, ZNF418, ZNF607, ZNF630, ZNF704, ZNF711, ZNF727
